Source: Rummagene, which extracts columns of genes from supplementary tables. Genes are given as human symbols even where the study used another organism, and not in the table's order.

Genes (22): ANK2, ATP9B, ATRNL1, AUTS2, CCDC178, CCND2, FHIT, KCNK2, LRRC30, MALRD1, MEIS2, MKLN1, NPAS3, PACRG, PPM1B, PSD3, PTPRT, QTMAN, SLC16A7, SPTLC2, STXBP6, TBC1D32
Column: jkac179.nxml--Genes
Caption: and down-stream from each SNP; this analysis resulted in the identification of 46 genes (**Table 3**)  Significant genome-wide SNPs identified using ordinal GWAS across four DSLD risk groups and genes located in the associated ±50kb windowATRNL1MEIS2NPAS3STXBP6SEMA7ARAB33B/NAA15LRBA/DCLK2CAMK2D/ANK2ANK2MKLN1KCNK2CCND2SLC16A7LRRC30ATP9BZNF891/ZNF10CCDC178NHSL1/CCDC28A/ECT2LTBC1D32AUTS2PPM1BFHITCOL6A5COL4A1RNF6/CDK8GTDC1PTPRTSPTLC2CEP170B/PLD4/AHNAK2/CLBA1PSD3SGCZ/MIR383MALRD1GREM2 /FMN2PACRG

Paper: PMC9526059
